Paper: PMC4659166
Source: Rummagene, which extracts columns of genes from supplementary tables. Genes are given as human symbols even where the study used another organism, and not in the table's order.

Column: 12711_2015_170_MOESM6_ESM.xlsx-Additional_file_6_Table_S6-Unnamed_8
Genes (6): FHOD3, KCNK3, LARGE1, MAN2C1, MGAT4C, THBS1
